Gene lists read by software from the paper's tables and supplementary files (Rummagene). Names were converted to human gene symbols, whatever the organism studied; row order is not kept.

Genes (98): TUFM, SOX11, TYMS, PAIP1, EIF1AX, EIF4E, GTF2H2, EIF4G3, EIF4E1B, MTIF2, EIF3C, EFL1, GSPT2, RPS27L, EIF2S1, MTIF3, CPEB2, EEF2, MIF4GD, NEURL1, EIF4E2, EIF2S2, BOLL, PURA, EIF3I, GATB, CPEB4, EIF3A, EIF4G2, EIF2D, PURB, EEF1A1, EIF3M, ETF1, EEFSEC, EIF4E3, LARP1, EEF2K, GSPT1, EIF5A2, EIF3K, PCBP1, EIF1B, GTF2H3, EIF5, EIF6, EIF2B5, EEF1A2, EIF5A, DHX29, HBS1L, DAZL, PAIP2, EEF1G, IGF2BP2, GTF2H1, DHFR, MTRF1L, MTRF1, GTPBP1, EIF3E, EIF3D, EIF2B4, GTPBP2, MTRFR, EIF3B, ABCF1, SHMT1, ABTB1, EIF1, EIF3H, RARA, EIF4B, EIF4A1, EEF1D, EIF2B2, CTIF, EIF5B, MRPL58, MCTS1, EIF3L, CPEB3, DENR, PAIP2B, GFM1, EIF4G1, EEF1B2, TSFM, EIF3F, CPEB1, EIF4H, EIF2A, EIF3G, EIF1AD, SHMT2, EIF4A2, EIF2B1, EIF2B3
Column: can-23-0969_supplementary_table_s1_suppst1.xlsx-Gene_list-Symbol
Caption: The list of translation factor activity-related genes  Click here for additional data file

Genes (11): EIF2D, EIF4G1, LARP1, MTIF3, GTF2H2, CPEB1, GATB, EIF4G3, CPEB3, CPEB4, EEF1D
Column: can-23-0969_supplementary_table_s1_suppst1.xlsx-DESeq-786_O_shnc_786_O_shHIF2a-Gene
Caption: The list of translation factor activity-related genes  Click here for additional data file

Genes (12): PAIP1, EIF2B3, CPEB4, GATB, EIF4G3, CPEB3, ETF1, MTIF2, MTIF3, GTF2H3, EIF4G1, CPEB2
Column: can-23-0969_supplementary_table_s1_suppst1.xlsx-DESeq-OS_RC__shnc_786_O_shHIF2a-Gene
Caption: The list of translation factor activity-related genes  Click here for additional data file

Genes (6): CPEB1, CPEB3, EIF4G3, SOX11, EEF1D, MTIF3
Column: can-23-0969_supplementary_table_s1_suppst1.xlsx-DESeq-T_vs_N-Gene
Caption: The list of translation factor activity-related genes  Click here for additional data file

Paper: PMC10690093
